Paper: PMC3257693
Source: Rummagene, which extracts columns of genes from supplementary tables. Genes are given as human symbols even where the study used another organism, and not in the table's order.

Column: nutrients-03-00613.nxml--Gene
Caption: **Table 1**  Known human MUC genes, their functions and locationsMUC1MUC2MUC3AMUC3BMUC4MUC5B (MUC9)MUC5ACMUC6MUC7MUC8MUC12 (MUC11)MUC13EMCN (MUC14)MUC15MUC16 (CA125)MUC17 (MUC3)MCAM (MUC18, CD146)MUC19MUC20MUC21CD164 (MUC24)
Genes (14): MUC4, MUC15, MUC7, MUC5AC, MUC8, MUC6, MUC3A, MUC3B, MUC19, MUC13, MUC1, MUC21, MUC2, MUC20

Column: nutrients-03-00613.pdf-0-MUC5B
Genes (14): MUC8, MUC19, MUC12, MCAM, MUC16, MUC20, MUC15, MUC21, MUC7, EMCN, MUC13, MUC17, MUC6, MUC5AC
